Paper: PMC8551500
Source: Rummagene, which extracts columns of genes from supplementary tables. Genes are given as human symbols even where the study used another organism, and not in the table's order.

Column: mmc5.docx-0-Supplemental_Table_2_Differentially_expressed_genes_in_the_nine_carcinomas_extracted_from_TCGA
Caption: Supplemental Table 2
Genes (48): LAMA5 TRIO CAVIN1 PADI4 NKAIN4 CALB2 PDLIM7 ECE1 KCNA7 ZYX YAP1 GDNF LAMC2 MYL9 NECAB1 NPAS4 TSPAN2 EDN2 FRZB SKIDA1 PLXNA1 CDH6 DMWD EPN1 MEGF8 INTU EHD2 BMP1 NACAD SALL4 PI15 SUMO4 FSCN3 MICAL2 CXCL3 ANKRD13D ATP5MGL CSF3 PVR ACTN1 EGR4 OR51B2 SLC16A2 TCEAL7 TLL2 SYPL2 FKRP ERO1A
